Paper: PMC12403863
Source: Rummagene, which extracts columns of genes from supplementary tables. Genes are given as human symbols even where the study used another organism, and not in the table's order.

Column: 13287_2025_4585_MOESM1_ESM.xlsx-dexa_24h-external_gene_name
Genes (142): ACSL4, ADAM8, ADIRF, ALDH18A1, ANGPTL4, ARL4A, AVPI1, BHLHE40, BHLHE41, C1QTNF1, C1QTNF3, C5AR2, CA12, CCL2, CCN2, CD44, CEBPD, CFB, CHI3L1, CIAPIN1, CITED2, COL5A3, COXFA4L2, CPM, CSRP2, CTSB, CXCL6, DDX41, DMXL2, DUSP1, EEF2K, ENO1, EPAS1, ERRFI1, F13A1, FABP4, FAM162A, FGFR1, FKBP5, FOXO1, GADD45G, GAPDH, GAS2L3, GJA1, GLUL, GPX3, GSN, HILPDA, HK1, HK2, HMOX1, HSD11B2, HSPB1, ICAM1, IGFBP5, IL1R1, IL1R2, INHBA, ITGB8, ITPKB, ITSN1, JAK2, JUNB, KCTD12, KIAA0319L, LDHA, LFNG, LGALS3, MAPK12, MARCKS, MATN2, MIF, MKNK1, MMP12, MMP13, NCAPH2, NGF, NHSL3, NMB, P4HA1, P4HA2, PDCD4, PDE4B, PDE4C, PDK4, PGK1, PHLDA1, PID1, PIR, PLA2G4A, PLAU, PLAUR, PLCD4, PLOD2, PLTP, PMP22, POR, PPL, PPP1R3C, RAB31, RAB40C, RARRES1, RASSF8, REV3L, RGS16, RRM2B, SAT1, SERPINF1, SERTAD4, SIX2, SLC16A3, SLC25A36, SLC2A1, SLCO4A1, SMOC1, SORT1, SPP1, SPTBN1, SSBP2, SYT12, TCN2, TGFBI, TGFBR2, TGM2, THBD, THBS1, TIAM2, TMEM266, TOB2, TRH, TRIM63, TSC22D3, TSPAN18, TXNIP, UPP1, VCAN, VDAC3, VEGFA, VEGFC, WSB1, ZBTB16, ZDHHC2

Column: 13287_2025_4585_MOESM1_ESM.xlsx-WJ_EV_24h-external_gene_name
Genes (54): ACSL4, ALDH18A1, ATP13A3, BHLHE41, CCNG2, CDKN2C, CXCL6, DARS1, DMXL2, EGLN1, F3, FAM13A, GAMT, GAS6, GOLGA4, HILPDA, HK1, HMOX1, ICAM1, IQGAP3, ITGB8, JUN, KDM3A, KIF3A, KMT2E, LDHA, MATN2, MBNL2, NEDD9, NFIL3, NFKBIA, NFKBIZ, P4HA1, P4HA2, PDE4B, PDE4C, PLTP, PNRC1, PPP1R3C, RASSF8, SAT1, SCD, SLC25A36, SLC2A1, SLC41A1, SMAD7, SOCS1, SOD2, TIMP3, UPP1, VDAC3, VNN2, WSB1, ZC3H12A

Column: 13287_2025_4585_MOESM1_ESM.xlsx-amnion_24h-external_gene_name
Genes (45): ACAN, ADAMTS4, CA12, CA9, CCN2, COXFA4L2, DDX41, DUSP6, EFNA1, F3, FAM13A, FKBP5, GDF15, GLUL, GPI, GPX1, GPX3, GREM1, GYS1, HMOX1, HSPB1, IGFBP5, JUN, KDM2A, KIF3A, LAMB1, LDHA, LGALS3, MICALL1, NEDD9, NPEPPS, P4HA2, PCOLCE2, PDXK, PGK1, RBIS, RBP1, SLC16A1, TGM2, TIMP1, TNFAIP6, TXN, TXNIP, VDAC3, VNN2

Column: 13287_2025_4585_MOESM1_ESM.xlsx-MSC_evs_24h-external_gene_name
Genes (67): ACSL4, ADAMTS4, ALDH18A1, ALDOA, ARG2, BCL3, CA12, CA9, CCN2, CD44, CDKN1A, CFB, CHI3L1, CXCL6, DARS1, DDX41, EGLN1, EIF2AK3, EIF4B, FAM13A, FAM162A, GAS6, GDF10, GDF15, GJA1, GOLGA4, HK1, HNRNPL, ICAM1, KIF3A, LDHA, MARCKS, MIF, MMP12, MRPL45, MRPS6, MXI1, NEDD9, NFIL3, NFKBIZ, NPEPPS, NQO1, OSMR, P4HA1, P4HA2, PDE4B, PDE4C, PDK1, PFKL, PGK1, PGM1, PLA2G4A, PRELID2, PTK2, RNF144A, RPS6, SAT1, SLC16A3, SLCO4A1, SOD2, TIMP3, TUBB, TXNIP, VDAC2, VDAC3, VNN1, ZFP36L1

Column: 13287_2025_4585_MOESM1_ESM.xlsx-chondro_evs_24h-external_gene_name
Genes (70): ACSL4, AEBP2, ALDOC, ARG2, ATP13A3, CA12, CCN2, CCNG2, CD14, CD44, CFB, CHI3L1, COXFA4L2, DDX41, DMXL2, EPAS1, F3, FAM13A, FAM162A, FIGNL1, FTH1, GAPDH, GPAT3, GPI, GREM1, HMOX1, ICAM1, IGFBP5, IL4R, KIF3A, LDHA, MATN2, MBNL2, MICALL1, MMP12, MPI, MRPL45, NEDD9, NFIL3, NFKBIZ, NGF, NPEPPS, NQO1, P4HA1, P4HA2, PDE4B, PDK1, PDXK, PGK1, PLA2G4A, POLR2L, PPM1D, PTGFRN, RABGEF1, RGS2, RSBN1, SAT1, SLC25A36, SLC2A1, THBS1, TICAM1, TIMP3, TIPARP, UGP2, VDAC2, VDAC3, VNN1, VNN2, WSB1, ZFP36L2

Column: 13287_2025_4585_MOESM1_ESM.xlsx-DEXA_48h-external_gene_name
Genes (5): CXCL1, IL1R2, OXT, TGM2, TRH

Column: 13287_2025_4585_MOESM9_ESM.xls-Sheet0-Unnamed_4
Genes (15): BIRC3, CHI3L1, DUSP6, ETV4, GPX1, HMGA1, HTRA3, PLTP, RRAD, SERPINE1, SLC29A1, SLC6A6, SPP1, THBS4, TNC
